Paper: PMC11091140
Gene lists read by software from the paper's tables and supplementary files (Rummagene). Names were converted to human gene symbols, whatever the organism studied; row order is not kept.

Column: 41598_2024_Article_61532.nxml--Gene
Genes (18): CDKN1A, CXCL1, CCND1, SLC4A10, CCBE1, DIAPH2, WASF3, TNF, RND3, SGMS1, LPP, HSPD1, THRB, RREB1, HSPA5, KNG1, CHCHD3, RANBP3L
